Paper: PMC12272326
Gene lists read by software from the paper's tables and supplementary files (Rummagene). Names were converted to human gene symbols, whatever the organism studied; row order is not kept.

Column: CPT-118-438-s003.xlsx-no_results_phenotypes_manuscrip-gene_name
Genes (8): CYP2C19, CYP2C9, CYP2D6, DPYD, G6PD, NUDT15, TPMT, UGT1A1

Column: CPT-118-438-s001.docx-15-Table_S4_Results_potential_and_actionable_phenotypes_and_CPIC_recommendations
Genes (7): CYP2C19, CYP2C9, CYP3A5, DPYD, G6PD, NUDT15, TPMT

Column: CPT-118-438-s001.docx-16-Table_S5_Results_potential_and_actionable_phenotypes_and_DPWG_recommendations; CPT-118-438-s001.docx-16-Table_S5_Results_potential_and_actionable_phenotypes_and_DPWG_recommendations_6
Genes (8): ABCG2, CYP2C19, CYP2C9, CYP3A5, DPYD, NUDT15, TPMT, UGT1A1
